Source: Rummagene, which extracts columns of genes from supplementary tables. Genes are given as human symbols even where the study used another organism, and not in the table's order.

Genes (14): GJA1 NPPA MYL2 SHOX2 CACNA1G CACNA1D KCNJ3 HEY2 HCN4 TBX3 GJD3 MYH7 IRX4 KCNA5
Column: mmc2.xlsx-CM_subtypes-Gene
Caption: Table S2. Processed Microarray Data, Related to Figure S3

Genes (161): TSR1 CAMK4 ADARB2 HLF KLHL34 STAC TLR5 VIPR1 CALM1 TNFRSF12A PCDHA3 BMP2K ODAD1 TMEM88 KCNK6 OR2M7 TXNDC17 POU4F2 TUBA3C IFITM1 PRKCA TEX38 PNMA2 PCDHA6 TOB1 DBI GALNT2 ARHGEF26 DDC CYP4A11 APOA4 CDHR2 DNER OR51Q1 ARHGEF3 AKAP5 ADAMTS14 CHRD PTPN3 STMN2 REDIC1 KEL HMGB3 GLUL MICAL3 TAF4 GREB1L NR0B2 PPIL1 TMEM238L CYSLTR1 PRDX1 NCMAP ECH1 CR2 GIT2 TUB BARHL2 FBXL16 MAPKAPK3 ZNF512 SPATA13 FOXH1 CYP4F8 CYP27A1 TFCP2 ABCC8 TMLHE C2orf76 TRAF1 CFC1 COL1A2 INSYN2B GRK7 TMC6 TVP23A DROSHA CD47 STAR NCR1 SLIT2 TMEM14C ILDR2 NKAIN2 RNF32 BICRAL CAMK1G BIK PLLP DSEL LRRC1 ST6GALNAC3 C2CD4D PACSIN1 SPDYA THBS1 CHRNA5 SIGIRR BST2 CHI3L2 DEFB135 SPIN2B VAT1L CRIPTO EMCN TRIO CFAP73 ECHDC3 PCNT GPX5 CIAO1 MSX1 MYBPH SETD9 PADI1 MSH5 CPLX3 LTK FAM170A SLC35G1 MAT1A CISD3 PHYKPL SEZ6 SERPINB11 SRRM4 GLRX DSCAML1 RAB3B SPAG4 MAMDC2 FOXD4 GIMAP2 CTNND2 NRG3 KCNA7 NPIPB9 NOS1AP FDFT1 LRRC55 PGLYRP2 IDH3B MDK DCAF8 XG AHNAK2 KRTAP25-1 NEFM TET3 VTCN1 BPIFB4 ASIC3 LYN TES TPI1 PGA3 CD300C KRT18 FDCSP MOGAT1 GAD1
Column: mmc2.xlsx-p_0_01-total_variables
Caption: Table S2. Processed Microarray Data, Related to Figure S3

Genes (26): GAD1 ECH1 AKAP5 GIMAP2 PTPN3 TEX38 NCR1 SLC35G1 NCMAP FOXD4 DEFB135 MYBPH ADAMTS14 CYSLTR1 MDK NRG3 ARHGEF3 APOA4 ST6GALNAC3 PADI1 PCNT PGA3 VAT1L PGLYRP2 GRK7 CYP27A1
Column: mmc2.xlsx-p_0_001-total_variables
Caption: Table S2. Processed Microarray Data, Related to Figure S3

Paper: PMC5311470
